Paper: PMC2774321
Source: Rummagene, which extracts columns of genes from supplementary tables. Genes are given as human symbols even where the study used another organism, and not in the table's order.

Column: 1751-0473-4-7.nxml--Gene_Name
Caption: Table **1**  List of haplotype blocks whose haplotype frequencies are significantly different (P < 0.01) between CHB and JPTCENPOPARD3BCALD1GRIN3ASYT7
Genes (5): GRIN3A, PARD3B, CALD1, CENPO, SYT7
